Paper: PMC10597461
Source: Rummagene, which extracts columns of genes from supplementary tables. Genes are given as human symbols even where the study used another organism, and not in the table's order.

Column: msphere.00258-22-s0004.xlsx-452_DEGs_List-Unnamed_1
Caption: fungal recovery rate than those of hPBDM-T. marneffei co-culture (P < 0.01) (Fig. 7; **Table S3**)  msphere.00258-22-s0005.xlsxCFU count of Talaromyces marneffei in hBECs and hPBDMs  Click here for additional data file
Genes (383): ABCG1 ACSL5 ADAM17 ADM ADRA2B AIF1 AK4 AKAP12 ALAS1 ALOX15B AMPD3 ANGPT4 ANGPTL4 ANKRD1 ANKRD2 APOL1 APOL3 APOL4 APOL6 APOO ARC ARIH1 B3GNT5 B4GALT1 B4GALT5 BAALC BCAR3 BHLHE40 BID BIRC3 BMAL2 C3 C3AR1 CALHM6 CARMIL3 CCL2 CCL20 CCL22 CCL3 CCL3L1 CCL4 CCL4L2 CCL5 CCR7 CD101 CD14 CD163 CD180 CD274 CD4 CD40 CD80 CD83 CD9 CDKN1A CES1 CHST2 CHST6 CIITA CLEC10A CLEC17A CLEC4E CMPK2 COL22A1 COL23A1 COL5A3 COXFA4L3 CPVL CRIM1 CSF1 CSF2 CSF2RB CSRNP1 CXADR CXCL10 CXCL2 CXCL3 CXCL5 CXCL8 DAPK3 DDIT4 DDX60 DENND5A DIRAS2 DOCK4 DOK2 DPEP2 DPP4 DPYSL3 DRAM1 DUSP2 DUSP4 DUSP5 DUSP6 DUSP7 EAF1 ECE1 EDN1 EGLN3 EGR1 EHD1 EIF2AK3 ELOVL7 EMILIN1 EMP3 ENPP2 EPOP ERCC1 EREG ERRFI1 ETS2 F3 FAM171B FCAR FCGR2B FCMR FCN1 FCRLB FERMT2 FGL2 FMN1 FMNL3 FN1 FOSB FOSL2 FUCA1 FZD1 G0S2 GAL GALM GATA2 GBP1 GBP3 GBP5 GCH1 GCLM GCNT4 GCSAML GDF15 GEM GGTA1 GIMAP8 GP1BA GPR132 GPR153 GPR34 GPR84 GPX3 GRAMD1A GZMB HAPLN3 HBEGF HES4 HGF HIVEP2 HK2 HMGA1 HOMER1 HSD11B1 IDO1 IGFN1 IL15RA IL1A IL1B IL1RN IL31RA IL32 IL7R INHBA INSIG1 IRAK2 IRF1 ITGA2 ITGA5 ITGAV JAG1 JAK3 JAML KBTBD8 KCNJ2 KDM6B KHDRBS3 KLF6 KYNU LAP3 LDLR LFNG LIF LOXHD1 LRRC32 LRRC8A LSS LYNX1 MAF MAFB MAP2K3 MARCKS MB21D2 MCL1 MCOLN2 MCTP1 MDGA1 MEF2C MET MLLT6 MMP1 MMP10 MMP14 MMP19 MMP25 MPEG1 MPP7 MS4A4A MS4A6A MSC MUC1 MX1 MXD4 NAMPT NBN NCF1 NES NEU4 NEURL3 NFKB1 NFKB2 NFKBIA NIBAN1 NINJ1 NLRC5 NMRK2 NPR1 NQO1 NR4A1 NR4A3 NRIP3 NT5E OCSTAMP OLR1 OSGIN1 OSM OTUD7B P2RX7 PAEP PARP14 PCSK6 PDCD1 PDGFB PDK4 PGBD5 PHACTR1 PHLDB1 PIM1 PIM3 PLA2G2D PLAAT4 PLAUR PLEKHG3 PLK3 PLXNA1 PNP PPIF PPP1R15A PRKAR2B PSD3 PSMB9 PSME2 PSTPIP2 PTGDS PTGES PTGS2 PXYLP1 RAMP1 RASAL1 RCAN1 RELB RGCC RGS1 RGS16 RGS2 RHBDF2 RHOF RILPL2 RIN2 RIPK2 RNASE1 RNASE6 RNF125 RNF144B RPL23A RRAD RSAD2 RUFY3 RYBP S100A4 SACK1G SAMD9L SELENOP SEMA4A SEMA4D SEMA6B SERPINE1 SERPINE2 SGPP2 SH3PXD2B SIK1 SKIL SLA SLAMF1 SLAMF7 SLC19A2 SLC2A1 SLC2A14 SLC2A3 SLC2A6 SLC38A2 SLC41A2 SLC7A1 SLC7A11 SLC9A9 SLCO4A1 SLFN11 SMAD7 SMOX SNX10 SOCS3 SOD2 SOWAHC SPP1 SPTBN4 SRC ST3GAL1 STAB1 STAT1 STMN1 SUGCT SYP TAGLN3 TAP1 TBX21 TENT5A TFPI2 TGFBI THBD TLR4 TM4SF1 TMCC3 TMEM163 TMEM170B TMEM37 TMT1A TNC TNF TNFAIP3 TNFRSF11A TNFRSF4 TNFRSF9 TNFSF13B TNFSF14 TNFSF15 TNIP1 TNIP2 TOR3A TP53INP1 TRAF1 TREM1 TRIB3 TRPM2 TSKU TXN UBA7 UBAP2 UPP1 USP12 USP53 VCAM1 VDR VEGFA VNN2 VSIG4 WDR74 XIRP1 ZC3H12A
